Paper: PMC9476847
Source: Rummagene, which extracts columns of genes from supplementary tables. Genes are given as human symbols even where the study used another organism, and not in the table's order.

Column: fphar-13-941400.nxml--Name
Caption: anti-atherosclerotic targets of GLXB were screened based on the criterion of the topological eigenvalue (**Table 2**)  Topological eigenvalues of the major compounds and targetsQuercetinApigeninPHAGuanosineTianshic acidLinolenic acidChrysoeriolPentadecanoic acidPunicic acidKaempferolWVVanillic acid 4-β-D-glucopyranosideRutinApigenin-7-O-β-D-glucosideChrysoeriol-7-O-β-D-glucosideCucurbitacin DSitoglusideQuercitrinQuercetin-3-O-α-D-riboside2,3,4,9-tetrahydro-1H-pyrido [3,4-b] indole-3-carboxylic acidAdenosineVEGFAINSIL6TNFAKT1PTGS2CXCL8MMP9MAPK1CASP3IL1BTP53eNOSCCL2SERPINE1ICAM1MMP2MPOIL10PPARGCATAPPCRPMAPK8PLGJUNESR1F2VCAM1TLR2FOSTGFB1KDRCXCL12MMP3SPP1HMOX1p38MMP1NOS2HIF1AFGF1SOD1SELPF3ALOX5ACHECTNNB1AGTR1PGFPPARAABCB1PTGS1CYP3A4MMP8
Genes (55): ABCB1 ACHE AGTR1 AKT1 ALOX5 APP CASP3 CAT CCL2 CRP CTNNB1 CXCL12 CXCL8 CYP3A4 ESR1 F2 F3 FGF1 FOS HIF1A HMOX1 ICAM1 IL10 IL1B IL6 INS JUN KDR LBR MAPK1 MAPK8 MMP1 MMP2 MMP3 MMP8 MMP9 MPO NOS2 NOS3 PGF PLG PPARA PPARG PTGS1 PTGS2 SELP SERPINE1 SOD1 SPP1 TGFB1 TLR2 TNF TP53 VCAM1 VEGFA
